Paper: PMC11343607
Gene lists read by software from the paper's tables and supplementary files (Rummagene). Names were converted to human gene symbols, whatever the organism studied; row order is not kept.

Column: jciinsight-9-178499-s184.pdf-1-gene
Genes (18): ARRDC3, CLEC12A, CXCR4, EAF1, EGR1, HSPA5, LGALS2, LMNA, MAFB, MT2A, MTPAP, PELI1, PTGDR, PTGS2, RCSD1, SPN, THBS1, TLE3

Column: jciinsight-9-178499-s184.pdf-2-HLA-DRB5
Genes (20): AGFG1, ARRDC3, BIRC3, CYBA, EAF1, EGR1, HSPA5, IFITM2, IL32, LMNA, MT2A, RFLNB, RIPOR2, RIT1, SLA, SMAP2, TLE3, TXNIP, VMP1, ZBTB43

Column: jciinsight-9-178499-s184.pdf-3-TRBC1
Genes (20): BTG2, CRYBG1, DUSP1, DUSP2, EBP, FGFBP2, FOS, G3BP2, GADD45B, GRB2, GZMH, HERPUD1, KLRD1, MCL1, NDUFB2, POMP, PSME2, RNF149, SATB1, TTC39C

Column: jciinsight-9-178499-s184.pdf-4-KLRB1
Genes (21): CHORDC1, DNAJB14, DUSP7, EAF1, ETNK1, FLI1, GLUL, HCK, JUN, LTB, MPEG1, P2RX4, PSMA4, RNF213, SELPLG, TMBIM4, TMX1, TNF, TNFSF13B, ZBTB43, ZC3H4

Column: jciinsight-9-178499-s184.pdf-5-CXCR4
Genes (17): AHR, AREG, ARRDC3, CMC1, DUSP6, EGR1, FGL2, HNRNPH3, IGSF6, KLRD1, MNDA, MT2A, MYOM2, RIT1, SPN, TXNIP, WHAMM

Column: jciinsight-9-178499-s184.pdf-6-IFNG
Genes (20): ANXA1, BTG2, CTSW, FKBP11, GLS, GZMA, HERPUD1, HLA-DRB5, IFIT2, ISG15, MT2A, PMAIP1, PRDM2, S100A4, STAG2, SYTL3, TCF7, TNF, TXNIP, TYROBP

Column: jciinsight-9-178499-s184.pdf-7-CORO1A
Genes (21): AP2S1, CCL3, CCNL1, CEBPB, CEMIP2, CMC1, FAM107B, FGFBP2, FOS, G0S2, GUK1, GZMK, HERPUD1, JUN, JUNB, LRRK2, MPEG1, NCOR2, PTGS2, SYTL3, TMA7

Column: jciinsight-9-178499-s184.pdf-8-CBX6
Genes (11): CAPZA1, FGL2, HLA-DQB1, HSPA5, LGALS1, MS4A7, PSME2, RIT1, TLE3, TSC22D3, TXNIP

Column: jciinsight-9-178499-s184.pdf-14-AGFG1
Genes (19): AHR, ANXA1, AP2S1, AREG, ARRDC3, BIRC3, BTG2, CAPZA1, CBX6, CCL3, CCNL1, CEBPB, CEMIP2, CHORDC1, CLEC12A, CMC1, CORO1A, CRYBG1, CTSW

Column: jciinsight-9-178499-s184.pdf-15-CXCR4
Genes (20): CYBA, DNAJB14, DUSP1, DUSP2, DUSP6, DUSP7, EAF1, EBP, EGR1, ETNK1, FAM107B, FGFBP2, FGL2, FKBP11, FLI1, FOS, G0S2, G3BP2, GADD45B, GLS

Column: jciinsight-9-178499-s184.pdf-16-GUK1
Genes (16): GZMA, GZMH, GZMK, HCK, HERPUD1, HLA-DQB1, HLA-DRB5, HNRNPH3, HSPA5, IFIT2, IFITM2, IFNG, IGSF6, IL32, ISG15, JUN

Column: jciinsight-9-178499-s184.pdf-18-LMNA
Genes (22): LRRK2, LTB, MAFB, MCL1, MNDA, MPEG1, MS4A7, MT2A, MTPAP, MYOM2, NDUFB2, P2RX4, PELI1, PMAIP1, POMP, PRDM2, PSMA4, PSME2, PTGS2, RCSD1, RFLNB, RIPOR2

Column: jciinsight-9-178499-s184.pdf-19-RIT1
Genes (22): NCOR2, RNF149, RNF213, S100A4, SATB1, SELPLG, SLA, SMAP2, SPN, STAG2, SYTL3, TCF7, THBS1, TLE3, TMA7, TMBIM4, TMX1, TNF, TNFSF13B, TSC22D3, TTC39C, TXNIP

Column: jciinsight-9-178499-s185.xlsx-Fig3C_FigS6_Table_S3-gene; jciinsight-9-178499-s185.xlsx-Fig6_Table_S5-gene
Genes (116): AGFG1, AHR, ANXA1, AP2S1, AREG, ARRDC3, BIRC3, BTG2, CAPZA1, CBX6, CCL3, CCNL1, CEBPB, CEMIP2, CHORDC1, CLEC12A, CMC1, CORO1A, CRYBG1, CTSW, CXCR4, CYBA, DNAJB14, DUSP1, DUSP2, DUSP6, DUSP7, EAF1, EBP, EGR1, ETNK1, FAM107B, FGFBP2, FGL2, FKBP11, FLI1, FOS, G0S2, G3BP2, GADD45B, GLS, GLUL, GRB2, GUK1, GZMA, GZMH, GZMK, HCK, HERPUD1, HLA-DQB1, HLA-DRB5, HNRNPH3, HSPA5, IFIT2, IFITM2, IFNG, IGSF6, IL32, ISG15, JUN, JUNB, KLRB1, KLRD1, LGALS1, LGALS2, LMNA, LRRK2, LTB, MAFB, MCL1, MNDA, MPEG1, MS4A7, MT2A, MTPAP, MYOM2, NCOR2, NDUFB2, P2RX4, PELI1, PMAIP1, POMP, PRDM2, PSMA4, PSME2, PTGS2, RCSD1, RFLNB, RIPOR2, RIT1, RNF149, RNF213, S100A4, SATB1, SELPLG, SLA, SMAP2, SPN, STAG2, SYTL3, TCF7, THBS1, TLE3, TMA7, TMBIM4, TMX1, TNF, TNFSF13B, TSC22D3, TTC39C, TXNIP, TYROBP, VMP1, WHAMM, ZBTB43, ZC3H4

Column: jciinsight-9-178499-s185.xlsx-Fig7C-name
Genes (22): ADGRE5, APP, CD46, CD48, CD99, CDH1, CHDH, GP1BA, GRN, HGF, IL2, IL4, ITGB2, LTA, MIF, MPZ, PECAM1, SELL, THBS1, TNFSF10, VEGFA, VSIR

Column: jciinsight-9-178499-s185.xlsx-FigS10A-name; jciinsight-9-178499-s185.xlsx-FigS10B-name
Genes (41): ADGRE5, APP, BTLA, CD22, CD40, CD46, CD48, CD80, CD86, CD99, CDH1, CHDH, CRYGC, FASLG, FCER2, FLT3, FN1, GRN, HGF, IGF1, IL1A, IL2, IL4, IL6, ITGB2, L1CAM, LTA, MIF, MPZ, NAMPT, NGF, OCLN, PTPRC, SELL, SEMA3F, THBS1, TNFSF10, TNFSF13B, TNFSF14, VEGFA, VSIR

Column: jciinsight-9-178499-s185.xlsx-Fig11A-name
Genes (12): CD46, CD48, CD99, CDH1, CHDH, GP1BA, GRN, HGF, IL4, PECAM1, SELL, VSIR

Column: jciinsight-9-178499-s185.xlsx-FigS11B-name; jciinsight-9-178499-s185.xlsx-FigS11C-name
Genes (43): ADGRE5, APP, BTLA, CD22, CD40, CD46, CD48, CD80, CD86, CD99, CDH1, CHDH, CRYGC, FASLG, FCER2, FLT3, FN1, GP1BA, GRN, HGF, IGF1, IL1A, IL2, IL4, IL6, ITGB2, L1CAM, LTA, MIF, MPZ, NAMPT, NGF, OCLN, PECAM1, PTPRC, SELL, SEMA3F, THBS1, TNFSF10, TNFSF13B, TNFSF14, VEGFA, VSIR
